Gene lists read by software from the paper's tables and supplementary files (Rummagene). Names were converted to human gene symbols, whatever the organism studied; row order is not kept.

Genes (10): ZNF652, CYP17A1, ACBD4, PLEKHA7, CSK, ATP2B1, SH2B3, FGF5, MTHFR, ULK4
Column: v1.xml-Table_1-Chromosome_Position_NCBI_36_3

Genes (8): SEZ6L, MSTN, PMS1, CASZ1, CDH13, MTMR9, STK39, MECOM
Column: v1.xml-Table_2-Chromosome_Position_NCBI_36_3

Genes (18): ULK4, MECOM, MSRA, ACBD4, CYP17A1, PMS1, MSTN, MTMR9, CASZ1, MTHFR, ATP2B1, ZNF652, FGF5, LRRIQ3, ANKRD34B, SEZ6L, SH2B3, PLEKHA7
Column: v1.xml-Table_4-Trait

Paper: PMC3005130
